Paper: PMC8478649
Source: Rummagene, which extracts columns of genes from supplementary tables. Genes are given as human symbols even where the study used another organism, and not in the table's order.

Column: 41375_2021_1376_MOESM13_ESM.xlsx-CXCR4a_signature-Gene; 41375_2021_1376_MOESM13_ESM.xlsx-CXCR4a_signature-Ensembl
Caption: defining the transcriptional profile of hyperactivated CXCR4 signaling (CXCR4a) in B cells (Supplementary Table **T2**)  Supplemental Table T2
Genes (88): LGALSL ASB2 SLC39A4 LIFR PLA2G7 ELP4 THBS1 F5 RSU1 PLPP3 UTP14C CHID1 FRAS1 RAG1 TMEM154 C1orf162 ALPL CYP51A1 CAMK1G STEAP4 CTSE ACSL3 SCIMP FGR CDH17 DDX59 SEMA7A LRRC25 SERTAD4 NAV2 TMEM176A NEBL SLC12A3 PPP1R3F RAB11FIP4 IFIT3 ACKR2 MPEG1 CACNA2D1 ACKR3 TBC1D9 MSMO1 ABCB1 STOM NLRX1 PDIA4 SNAP47 PGLYRP2 DNASE1L3 NEK6 LPCAT2 ZNF691 PON3 CCR1 RAG2 SERPINA3 ADAM28 EMB TRIP10 MIPOL1 TMEM132E ZFYVE28 IL7R OLFML2B CDON IL9R IDI1 LDLR PSTPIP2 NUCB1 EHD3 MMP11 JCHAIN CSF2RB PRDM1 HS3ST3B1 LDLRAD3 CREB3L2 CD9 IFT140 CR2 KIAA1217 SQLE EPHA2 PDK1 DGLUCY HEYL JAML

Column: 41375_2021_1376_MOESM13_ESM.xlsx-TCL1_CXCR4_vs_TCL1_signature-Gene; 41375_2021_1376_MOESM13_ESM.xlsx-TCL1_CXCR4_vs_TCL1_signature-Ensembl
Caption: defining the transcriptional profile of hyperactivated CXCR4 signaling (CXCR4a) in B cells (Supplementary Table **T2**)  Supplemental Table T2
Genes (161): MRC1 CD63 FRAS1 IGFBP7 GPR12 BASP1 SLC40A1 CHST1 SERPINF1 TGFBI DNTT COL14A1 PLBD1 NAV1 PLA2G7 PILRA PILRB ANKLE1 TMEM51 DERL3 CACNA2D1 FCGR2A RGS16 APP STAB1 DMPK PAQR9 RHBDL1 GPX3 RPS27 SERPING1 SAPCD2 CLN8 ACVRL1 HFE DDC TIMP3 MARCO CCR3 ADGRF5 KCNA2 SPIC HPGD HID1 SLCO2B1 JCHAIN CTSE RAB3IL1 MAFB SLC11A1 EPS8L2 CD300C BGN PLVAP AXL COL1A2 SIGLEC1 PBX4 P2RX3 CLEC4A CD302 CSF1R ABCC3 EPB41L3 IGLL1 CLEC6A CD163 C1QB CAMK1 ADAMTSL4 ADGRE1 SERPINH1 APOE PCP4L1 CD5L TREML4 CACNA1H CAMK1G TIMD4 SQLE RSPH9 TRIM2 TBXAS1 CRABP2 SLC7A8 RSPH1 EPHA2 MPZL1 ESPL1 LDLR TLR3 ADCY6 SPAG5 C6 CXCL12 EPAS1 C1QC ACKR2 KIAA1217 TMPRSS3 SMTNL2 DRC7 VCAM1 FCRL6 PTGS1 TGM2 SIGLEC9 UCHL1 KCNJ10 RBM47 TMEM132E SERTAD4 SDC3 HMOX1 ADGRG3 EGFL7 NAV2 ENG ZNF705A CD68 RAP1GAP CLU IGLL5 TGM1 KDR C1QA RBM24 SLC39A4 HEYL LMO7 MERTK STAB2 IGF1 FABP4 RELN GAS7 CADM1 BNIP5 RAG1 FRMD4B CDH5 AIF1 GALNT3 LRRC10B SLC12A3 COL4A2 COL5A3 GFRA1 VPREB1 SEMA6D CPQ SSPN GAS6 RAG2 P2RY13 SLFN12L CRACDL SPARC COL4A1 ARPP21 FCGR1A
